Paper: PMC10655950
Source: Rummagene, which extracts columns of genes from supplementary tables. Genes are given as human symbols even where the study used another organism, and not in the table's order.

Column: v319.xml-Table_1-Regulated_genes
Genes (11): AMACR, BBS9, CTSZ, HDDC2, LRFN5, MIOS, NPEPL1, PHYHD1, STK39, TUT4, ZNF132

Column: v319.xml-Table_1-Regulated_genes_1
Genes (9): DBNL, DHFR, HNF4G, KBTBD2, NAAA, RPL37A, SLC1A7, TMEM70, TRDN
